Gene lists read by software from the paper's tables and supplementary files (Rummagene). Names were converted to human gene symbols, whatever the organism studied; row order is not kept.

Genes (5): CNR2 CNR1 GPR119 PPARA GPR55
Column: pharmaceuticals-04-01101.nxml--Receptor
Caption: **Table 1**  Recent studies regarding the implication of receptors activated by endocannabinoid compounds, in relevant aspects covered in this reviewCB1CB2PPARGPR55GPR119

Paper: PMC4058662
